Paper: PMC12674431
Source: Rummagene, which extracts columns of genes from supplementary tables. Genes are given as human symbols even where the study used another organism, and not in the table's order.

Column: LABT_A_2312393_SM4730.xlsx-Sheet1-gene_name
Genes (73): ABCD2, ADGRL3, AIDA, ALS2, AP2M1, APBB2, ASPM, BIN3, BIRC5, BMF, BRCA2, C1RL, C2CD5, CCR9, CD1A, CD1E, CD247, CD4, CD8B, CDCA7, CENPE, CENPF, CLCC1, CLDN1, CPSF4, CRTAM, DNTT, DPP4, DYM, EZH2, GRSF1, GSDMB, HSPB8, IL7R, IRF4, KIF23, KNTC1, LAT, LBP, LCK, LDHA, LEF1, LEO1, LY75, MEF2C, MND1, MYB, MZB1, NF1, OXR1, PCLAF, PIGR, PLAC8, PLCB4, PLD3, PRPF3, PRSS16, RAG1, ROCK2, SATB1, SETX, SPSB1, SYNE2, TBATA, TGDS, THOC2, TNIP3, TOP2A, TRIQK, UHRF1, VEZF1, WIPF2, ZMYM1

Column: LABT_A_2312393_SM4717.xlsx-Sheet1-Gene
Genes (541): ABCA5, ABCB6, ABCC4, ABCC9, ABCD2, ABI1, ACSL6, ADAT2, ADGRL3, ADPGK, ADPRH, AGAP2, AHCTF1, AHI1, AIDA, AIFM2, AKT3, AKTIP, ALG1, ALPK1, ALS2, ANK2, AOAH, AP1AR, AP1G1, AP1S2, AP2M1, APBB2, APH1B, APLP2, ARAP2, ARL4A, ARRB1, ASAP2, ASCC1, ASH2L, ASPM, ATG7, ATM, ATP9A, ATRN, AURKB, BABAM2, BAG5, BAP1, BAZ2B, BBS4, BBS9, BCAS3, BDH1, BICC1, BIN3, BIRC5, BMF, BMS1, BNC2, BRCA1, BRCA2, BTAF1, BTRC, BUB1, BUB1B, BUD31, C1RL, C2, C21orf91, C2CD3, C2CD5, CAPS2, CASP2, CASP3, CASP6, CASP8, CASP9, CAV2, CBLB, CCDC7, CCDC88A, CCNY, CCR1, CCR6, CCR9, CD1A, CD1E, CD226, CD247, CD28, CD36, CD3D, CD3E, CD3G, CD4, CD46, CD5, CD7, CD8A, CD8B, CDC20, CDC42BPA, CDCA2, CDCA3, CDCA7, CDK1, CDON, CDV3, CENPA, CENPE, CENPF, CENPT, CENPU, CEP20, CEP55, CEP70, CEP78, CEP85, CEP95, CFTR, CHD1L, CHD8, CILK1, CILP, CLCC1, CLDN1, CLIP1, CLIP4, CLSTN1, CMC1, CNOT1, CNOT4, COPS8, CPEB1, CPED1, CPSF4, CR2, CREB1, CRTAM, CRYM, CSF2RA, CSMD3, CSPP1, CUTA, CWF19L1, CXCR4, DAB1, DAPK1, DCTN1, DCUN1D3, DCUN1D4, DDX51, DEFB4A, DGKG, DLG2, DMD, DMTF1, DMXL1, DNTT, DOK1, DOP1A, DPH3, DPH5, DPP4, DPP8, DSN1, DYM, DYRK3, E2F2, EBP, ECM1, ECT2, EDC4, ELF1, EMSY, EPHA7, EPN2, ERC2, ETV5, EXPH5, EYA1, EYA4, EZH2, FADS1, FBXL6, FBXW11, FBXW7, FER, FKBP2, FLOT2, FREM1, FRMD3, FTCDNL1, FXR1, FYB1, GFOD1, GNPTAB, GPAM, GPHN, GPR19, GPRASP2, GRB7, GRSF1, GSAP, GSDMB, HBB, HDAC8, HELB, HELQ, HERC5, HHAT, HIP1, HLA-DOB, HM13, HMGXB3, HNRNPM, HPS5, HRH3, HSPA9, HSPB8, ICA1L, IFI44, IFT81, IGSF3, IKZF1, IKZF2, IKZF3, IL7R, IMPG2, INIP, IRAG1, IRF4, ITK, ITPR1, JADE3, JKAMP, KANK1, KCNJ1, KIF11, KIF15, KIF1B, KIF23, KIF2C, KIF4A, KIFC1, KLHL7, KLRF1, KLRK1, KNTC1, KTN1, LAMA2, LARP4, LAS1L, LAT, LBP, LCK, LDHA, LEF1, LEO1, LHFPL6, LIME1, LIN54, LIPC, LMO7, LPIN2, LPP, LRBA, LRIF1, LRP10, LUZP1, LY75, LYST, LZTS3, MARK1, MARK3, MASTL, MAVS, MBD5, MCTP1, MCTP2, MED31, MEF2C, MFF, MGAT1, MGST2, MGST3, MIER3, MITF, MKNK1, MLC1, MLF1, MND1, MNS1, MOB1B, MOV10, MPHOSPH9, MRE11, MRPL28, MSS51, MTMR3, MYB, MYH10, MYO1E, MZB1, N4BP2, NAIP, NAT10, NBR1, NCOA6, NCOA7, NDC80, NDRG3, NEBL, NEIL1, NEK1, NEK7, NF1, NFXL1, NFYC, NIBAN1, NIN, NIPAL3, NME7, NMI, NMRK1, NOSIP, NPAS2, NPNT, NR2C2, NR3C2, NR4A2, NRIP1, NRK, NSD1, NUCKS1, NUDT6, NUP42, NXPE3, ODAD2, OFD1, OMA1, OPHN1, OSMR, OXR1, P2RY14, PAK3, PAN2, PAQR5, PBRM1, PCGF2, PCLAF, PCM1, PDE1A, PDP1, PELI2, PHF6, PHTF1, PIGA, PIGH, PIGN, PIGR, PIGV, PIGW, PKN2, PKP4, PLAC8, PLAG1, PLCB4, PLD3, PMM2, POGZ, PPARG, PPIE, PPIP5K1, PPP6R3, PPRC1, PRC1, PRDM5, PRDX4, PRKAG2, PROX1, PRPF3, PRRG4, PRSS16, PTCH2, PTEN, PTK2B, PTPRC, PTPRD, PTPRM, RAB13, RAG1, RAG2, RAI14, RAP2C, RARA, RASA2, RBM47, RBMS1, RBMS2, RBPJ, REPS2, RFX4, RFX5, RGS22, RGS3, RGS6, RHNO1, RHOF, RHOH, RHOU, RIC1, RIC8B, RNF14, RNF41, RNPS1, ROCK2, RP9, RPN2, RSAD1, RTKN, RTKN2, RTTN, SATB1, SBNO1, SCN3A, SCRN1, SCRN3, SEPTIN1, SEPTIN6, SEPTIN7, SETX, SGK3, SGPL1, SGTA, SIDT2, SIK3, SIKE1, SIRPA, SLC25A27, SLC35C1, SLC37A3, SLIT1, SMAD1, SMG1, SMG6, SMPDL3A, SNX10, SNX13, SNX2, SNX25, SNX30, SNX7, SP110, SPAG8, SPIN2A, SPSB1, SS18, ST3GAL5, ST7L, STAT6, STAU1, STAU2, STING1, STMN1, STUM, STX16, SUSD1, SUSD6, SV2A, SYCP2, SYNE1, SYNE2, SYNE4, SYNRG, SYTL3, TACC2, TAF1, TAPBP, TBATA, TBC1D32, TBL1X, TCF4, TCF7, TCFL5, TDRD3, TFDP2, TGDS, TGFB2, THAP5, THOC2, THOC5, TIAL1, TIGD7, TINF2, TLE1, TLE4, TMCO4, TMTC3, TNF, TNIP3, TNKS, TOP2A, TPM1, TRAF3IP3, TRIM2, TRIQK, TRNT1, TRPS1, TTC8, TTK, TTLL5, TUT4, TUT7, TWF1, UAP1, UBA1, UBD, UBE2C, UBE4A, UBQLN2, UCHL3, UHRF1, UNC5C, VEZF1, VPS39, VSIG4, WDFY4, WDR12, WDR17, WDR47, WDR89, WIPF2, XAF1, XRCC4, YPEL1, ZAP70, ZBED6, ZCRB1, ZEB1, ZIK1, ZMYM1, ZNF79, ZPBP2
